Paper: PMC12016656
Source: Rummagene, which extracts columns of genes from supplementary tables. Genes are given as human symbols even where the study used another organism, and not in the table's order.

Column: cmh-2024-0545-Supplementary-Table-2.pdf-0-Gene_name
Genes (6): DACH2, EXOC4, FSTL5, PRKG1, SLC9A3, TERT
